Paper: PMC10120913
Gene lists read by software from the paper's tables and supplementary files (Rummagene). Names were converted to human gene symbols, whatever the organism studied; row order is not kept.

Column: aging-15-204630-s003.xlsx-Sheet1-Supplementary_Table_2_Univariate_Cox_regression_analyses_and_differentially_expressed_genes_among_IRGs_in_the_TCGA_dataset
Caption: 1A, and found 21 differentially expressed IRGs with univariate Cox p values < 0.05 (**Supplementary Table 2**)
Genes (136): ACKR1, ADAMTS12, ADRM1, AGT, AGTR1, AHCY, AIF1, AOC3, APOD, APPL2, BACE2, BCL2, BMP2, BMP6, C1QA, C1QTNF12, C2CD4A, C2CD4B, C3, CASP5, CCL11, CCL13, CCL15, CCL19, CCL20, CCL21, CCL23, CCL24, CCL5, CCL8, CD14, CD163, CD36, CD44, CD48, CDKN1A, CEBPB, CHI3L1, CLU, CMA1, CNR1, CREB3L3, CSF1R, CXCL1, CXCL10, CXCL11, CXCL13, CXCL2, CXCL3, CXCL5, CXCL8, DNASE1L3, DPEP1, DUOXA2, EDNRB, ENPP3, EREG, F12, F2RL1, FABP4, FFAR4, FOLR2, FOXF1, GPER1, GPR183, GSTP1, HMOX1, HSP90AB1, HSPD1, IFITM1, IL10RA, IL1R2, IL1RN, IL23A, IL6R, IL6ST, INHBA, IRAK2, ITGA2, JAM3, KIT, KLF4, LIF, LPAR1, LRRC19, LXN, LY6E, MEP1A, MEP1B, MET, MGLL, MIF, MMP14, MMP3, MMP9, MXD1, MYC, NR1H4, P2RX1, PDCD4, PDE2A, PDPN, PJA2, PLA2G2A, PLP1, PNMA1, PPBP, PTGDR, PTGER4, PTGIS, PTGS1, PTN, PTPRC, RARRES2, REG3A, RGS16, RIPK2, S100A9, SCG2, SCN9A, SERPINE1, SIGLEC1, SLC28A2, SLC4A4, SLC7A1, SPP1, SRI, STAB1, TIMP1, TLR3, TNFSF10, TNFSF9, TSPAN2, TXNIP, VIP, ZP3

Column: aging-15-204630-s003.xlsx-Sheet1-Unnamed_4
Caption: 1A, and found 21 differentially expressed IRGs with univariate Cox p values < 0.05 (**Supplementary Table 2**)
Genes (76): ABCD1, ADAM8, ADCYAP1, ADIPOQ, AOC3, AP3B1, APOD, BCL6, C2CD4A, C2CD4B, CCL11, CCL22, CCL24, CCRL2, CD36, CEBPA, CLU, CNR2, CNTF, CRH, CX3CL1, CXCL1, CXCL2, CXCL3, CYP19A1, DNASE1L3, EPO, EREG, F2RL1, FABP4, GABBR1, GNAI3, GP1BA, GPR33, GPR4, GPRC5B, HAMP, HYAL1, IFNGR1, IGF1, IL17D, IL20RB, IL36R, IRF7, LAT, LEP, LTB4R, MCPH1, MFHAS1, MMP3, NFATC4, NFKB2, NOS2, NOX4, NR1D1, PBK, PTGER2, PTGES, PTGIS, RPS6KA5, S1PR3, SCG2, SEMA4D, SERPINA1, SIGLEC1, SLC4A4, TACR3, TIMP1, TMIGD3, TNFRSF11A, TNIP3, TRPV4, UCN, WDR83, WNT5A, XCL1

Column: aging-15-204630-s003.xlsx-Sheet1-Unnamed_10
Caption: 1A, and found 21 differentially expressed IRGs with univariate Cox p values < 0.05 (**Supplementary Table 2**)
Genes (21): AOC3, APOD, C2CD4A, C2CD4B, CCL11, CCL24, CD36, CLU, CXCL1, CXCL2, CXCL3, DNASE1L3, EREG, F2RL1, FABP4, MMP3, PTGIS, SCG2, SIGLEC1, SLC4A4, TIMP1

Column: aging-15-204630-s002.docx-0-Gene
Caption: M15261 extracted from the Molecular Signatures Database (MSigDB)) and inflammasome-related genes, were summarized in **Supplementary Table 1**
Genes (186): ABCC1, ABCD1, ABCD2, ABHD12, ABR, ACE2, ACOD1, ACP5, ADA, ADAM8, ADAMTS12, ADCY7, ADCYAP1, ADIPOQ, ADORA1, ADORA2A, ADORA2B, AGER, AGT, AGTR1, AHSG, AIM2, AKNA, ALOX15, ALOX5, ANXA1, AOAH, APCS, APOA1, APOD, APOE, APP, APPL1, APPL2, AREL1, ASH1L, ATM, BAP1, BCL2, BCL2L1, BCL6, BCL6B, BCR, BIRC2, BIRC3, BRD4, BST1, BTK, C1QTNF12, C1QTNF3, C2CD4A, C2CD4B, C3, CALCRL, CARD8, CASP1, CASP12, CASP4, CASP5, CCL1, CCL24, CCL3, CCL5, CCN3, CCN4, CCR2, CCR7, CD200, CD200R1, CD200R1L, CD28, CD47, CD6, CD81, CDH5, CDK19, CEBPA, CEBPB, CHID1, CLEC7A, CLOCK, CMA1, CNR1, CNR2, CREB3L3, CST7, CTSC, CUEDC2, CX3CL1, CXCL17, CYLD, CYP19A1, DAGLA, DAGLB, DDT, DDX3X, DEFB114, DHX33, DHX9, DNASE1, DNASE1L3, DROSHA, DUOXA1, DUOXA2, DUSP10, EDNRB, EGFR, ELANE, ENPP3, ESR1, ETS1, F12, F2, FABP4, FANCA, FANCD2, FCER1G, FCGR2B, FEM1A, FFAR2, FFAR3, FFAR4, FNDC4, FOXF1, FOXP1, FOXP3, FPR2, FUT7, GATA3, GBA1, GBP5, GGT1, GHRL, GHSR, GPER1, GPR17, GPR31, GPR4, GPRC5B, GPS2, GPSM3, GPX1, GPX4, GRN, GSDMD, GSTP1, HCK, HGF, HLA-DRB1, HLA-E, HSP90AB1, HSPD1, HYAL2, IDO1, IFNG, IGF1, IL10, IL12B, IL13, IL15, IL16, IL17A, IL17B, IL17D, IL17F, IL17RA, IL17RB, IL17RC, LOC102724197, MEFV, NAIP, NFKB1, NFKB2, NLRC4, NLRP1, NLRP3, NLRP6, NLRP9, P2RX7, PANX1, PSTPIP1, PYCARD, RELA, SUGT1, TXN, TXNIP

Column: aging-15-204630-s002.docx-0-Gene_1
Caption: M15261 extracted from the Molecular Signatures Database (MSigDB)) and inflammasome-related genes, were summarized in **Supplementary Table 1**
Genes (123): IL18, IL1B, IL1R1, IL1R2, IL2, IL20, IL20RB, IL21, IL22RA2, IL23A, IL2RA, IL33, IL33R, IL36R, IL37, IL4, IL6, IL6ST, INS, IRF3, ISL1, ITGA2, JAK2, KARS1, KLF4, KLKB1, KPNA6, KRT1, LACC1, LBP, LDLR, LEP, LILRA5, LPCAT3, LPL, LRFN5, LRRC19, LRRK2, LTA, LYN, MACIR, MAPK13, MAPK14, MAPK7, MCPH1, MDK, METRNL, MFHAS1, MGLL, MGST2, MMP26, MMP3, MMP8, MMP9, MVK, MYD88, NAPEPLD, NDFIP1, NFE2L1, NFKBIA, NFKBIZ, NLRC3, NLRP10, NLRP12, NLRP7, NLRX1, NOD2, NOS2, NPPA, NPY5R, NR1D1, NR1D2, NR1H3, NR1H4, NT5E, NUPR1, OSM, OSMR, OTULIN, PARK7, PBK, PDCD4, PDE2A, PER1, PGLYRP1, PGLYRP2, PIK3AP1, PIK3CG, PLA2G2A, PLA2G2D, PLA2G3, PLA2G7, PLD3, PLD4, PPARA, PPARD, PPARG, PRKCD, PROC, PSMA1, PSMA6, PSMB4, PTGER3, PTGER4, PTGIS, PTGS2, PTPN2, PTPRC, PYDC2, RB1, RHBDD3, RICTOR, RIPK1, RORA, RPS19, S100A12, S100A8, S100A9, SAA1, SBNO2, SCGB1A1, SELE, SELENOS

Column: aging-15-204630-s002.docx-0-Gene_2
Caption: M15261 extracted from the Molecular Signatures Database (MSigDB)) and inflammasome-related genes, were summarized in **Supplementary Table 1**
Genes (187): ABCF1, ACER3, ACKR1, ACKR2, ACVR1, ADCY1, ADCY8, ADGRE2, ADGRE5, ADM, ADORA3, AFAP1L2, AGTR2, AHCY, AIF1, AIMP1, AKT1, ANO6, AOC3, AP3B1, APOA2, APOL2, APOL3, ASS1, ATRN, AXL, AZU1, B4GALT1, BACE2, BDKRB1, BDKRB2, BLNK, BMP2, BMP6, BMPR1B, C1QA, C3AR1, C4A, C4B, C5, C5AR1, C5AR2, CALCA, CAMK1D, CAMK4, CARD18, CCL11, CCL13, CCL14, CCL15, CCL16, CCL17, CCL18, CCL19, CCL2, CCL20, CCL21, CCL22, CCL23, CCL25, CCL26, CCL3L1, CCL3L3, CCL4, CCL7, CCL8, CCR1, CCR3, CCR4, CCR5, CCR6, CCRL2, CD14, CD163, CD180, CD36, CD40, CD40LG, CD44, CD5L, CD68, CD96, CDO1, CELA1, CERS6, CHI3L1, CHIA, CHST1, CHST2, CHST4, CHUK, CIITA, CLU, CMKLR1, CNTF, CRH, CRHBP, CRP, CSF1, CSF1R, CSRP3, CTNNBIP1, CXCL1, CXCL10, CXCL11, CXCL13, CXCL2, CXCL3, CXCL5, CXCL6, CXCL8, CXCL9, CXCR2, CXCR3, CXCR4, CXCR6, CYBA, SEMA7A, SERPINE1, SERPINF1, SETD6, SHARPIN, SHPK, SIGLEC10, SIRPA, SLAMF8, SLC7A2, SMAD3, SMPDL3B, SNCA, SNX4, SOCS3, SOCS5, SOD1, SPATA2, SPHK1, STAP1, STAT3, STAT5B, STING1, STK39, SUCNR1, SYT11, TAC1, TAFA3, TBC1D23, TEK, TGM2, TICAM1, TIPE2, TLR10, TLR2, TLR3, TLR4, TLR6, TLR7, TLR9, TMSB4X, TNF, TNFAIP3, TNFAIP6, TNFRSF11A, TNFRSF1A, TNFRSF1B, TNFSF11, TNFSF4, TNIP1, TRADD, TREM2, TREX1, TRPV4, TSLP, TTBK1, TYRO3, UFL1, USP18, VAMP7, VAMP8, VPS35, WFDC1, WNT5A, XCL1, XIAP, ZBP1, ZC3H12A, ZP3, ZYX

Column: aging-15-204630-s002.docx-0-Gene_3
Caption: M15261 extracted from the Molecular Signatures Database (MSigDB)) and inflammasome-related genes, were summarized in **Supplementary Table 1**
Genes (186): CYBB, CYP26B1, CYP4F11, CYSLTR1, DAB2IP, DPEP1, ECM1, EIF2AK1, ELF3, EPHA2, EPO, F11R, F2R, F2RL1, F3, F8, FN1, FOLR2, FOS, FPR1, FPR3, GAL, GGT5, GJA1, GPR32, GPR33, GPR68, H2BC1, HAMP, HAVCR2, HDAC4, HDAC5, HDAC9, HFE, HIF1A, HK1, HMGB1, HMGB2, HMOX1, HNRNPA0, HP, HPR, HRH1, HRH4, HSPG2, HYAL1, HYAL3, ICAM1, IFI16, IFNA2, IFNGR1, IGFBP4, IKBKB, IKBKG, IL10RB, IL17C, IL17RE, IL18R1, IL18RAP, IL1A, IL1RAP, IL1RN, IL22, IL23R, IL25, IL27, IL31RA, IL34, IL36A, IL36B, IL36G, IL36RN, IL38, IL4R, IL5, IL5RA, IL6R, IL9, IRAK2, IRGM, ITCH, ITGAL, ITGAM, ITGB2, ITGB6, ITIH4, JAM3, JUN, KDM6B, KIT, KLRG1, KNG1, KRT16, LAT, LGALS9, LIAS, LIPA, LOXL3, LRP1, LTB4R, LTB4R2, LXN, LY75, LY86, LY96, LYZ, MAP2K3, MAPKAPK2, MAPT, MBL2, MEP1B, MIF, MMP25, MRGPRX1, MS4A2, MSMP, MYLK3, NAMPT, NCR3, NDST1, NFAM1, NFATC3, NFATC4, NFE2L2, NFKBID, NFRKB, NFX1, NLRP2, NLRP4, NMI, NOD1, NOTCH1, NOTCH2, NOX1, NOX4, NPFF, NRROS, ODAM, OGG1, OLR1, OPRM1, ORM1, ORM2, P2RX1, PARP4, PF4, PF4V1, PIK3CD, PJA2, PLA2G2E, PLA2G4B, PLA2G4C, PLAA, PLGRKT, PLP1, PLSCR1, PNMA1, POLB, PPBP, PRCP, PRDX2, PRDX5, PRKCQ, PRKCZ, PRKD1, PROK2, PSEN1, PTAFR, PTGDR, PTGER1, PTGER2, PTGES, PTGFR, PTGIR, PTGS1, PTN, PTX3, PXK, RAC1, RARRES2, RASGRP1, RBPJ, REG3A, REG3G, REL, RELB

Column: aging-15-204630-s002.docx-0-Gene_4
Caption: M15261 extracted from the Molecular Signatures Database (MSigDB)) and inflammasome-related genes, were summarized in **Supplementary Table 1**
Genes (183): ABCA1, ABI1, ACVR1B, ACVR2A, ADGRE1, ADRM1, AHR, APLNR, AQP9, ATP2A2, ATP2B1, ATP2C1, BEST1, BST2, BTG2, CD48, CD55, CD69, CD70, CD82, CDKN1A, CLEC5A, CSF3, CSF3R, DCBLD2, EBI3, EDN1, EIF2AK2, EMP3, EREG, FZD5, GABBR1, GCH1, GNA15, GNAI3, GP1BA, GPC3, GPR132, GPR183, HAS2, HBEGF, HPN, ICAM4, ICOSLG, IFITM1, IFNAR1, IFNGR2, IL10RA, IL15RA, IL2RB, IL7R, INHBA, IRF1, IRF7, ITGA5, ITGB3, ITGB8, KCNA3, KCNJ2, KCNMB2, KIF1B, KLF6, LAMP3, LCK, LCP2, LIF, LPAR1, LY6E, MARCO, MEP1A, MET, MMP14, MSR1, MXD1, MYC, NDP, NLRC5, NMUR1, NPFFR2, OPRK1, P2RX4, P2RY2, PCDH7, PDE4B, PDPN, PIK3R5, PLAUR, PTPRE, PVR, RAF1, RGS1, RGS16, RHOG, RIGI, RIPK2, RNF144B, ROS1, RPS6KA4, RPS6KA5, RTP4, S1PR3, SAA2, SAA4, SCARF1, SCG2, SCN1B, SCN9A, SCUBE1, SCYL1, SCYL3, SDC1, SEH1L, SELL, SELP, SEMA4D, SERPINA1, SERPINA3, SERPINC1, SERPINF2, SGMS1, SGMS2, SIGIRR, SIGLEC1, SLAMF1, SLC11A1, SLC11A2, SLC1A2, SLC28A2, SLC31A1, SLC31A2, SLC4A4, SLC7A1, SMAD1, SMO, SNAP23, SPP1, SRI, STAB1, STARD7, SYK, TAC4, TACR1, TACR3, TAPBP, TBK1, TBXA2R, TCIRG1, TFR2, TGFB1, THBS1, THEMIS2, TICAM2, TIMP1, TIRAP, TLR1, TLR5, TLR8, TMIGD3, TNFRSF4, TNFRSF9, TNFSF10, TNFSF15, TNFSF9, TNIP2, TNIP3, TOLLIP, TPBG, TPST1, TREM1, TRIL, TRPV1, TSPAN2, TUSC2, TYROBP, UCN, UGT1A1, UNC13D, VIP, VNN1, WDR83, XCL2, XCR1, ZNF580
